Paper: PMC8175602
Source: Rummagene, which extracts columns of genes from supplementary tables. Genes are given as human symbols even where the study used another organism, and not in the table's order.

Column: 41598_2021_Article_91010.nxml--Gene_name
Caption: A literature survey and the DisGeNet database (http://www.disgenet.org) were employed **4**  The detailed information of 22 target proteinsESR1ESR2NR3C1ARPGRACVR1APCARI1BPIK3CAPTPN11SH21AFA11KAPOBRCA1HXK4ITB2TGFR2SMNHEM6EHMT1P53
Genes (12): ACVR1 APC AR BRCA1 EHMT1 ESR1 ESR2 NR3C1 PGR PIK3CA PTPN11 TP53
